Paper: PMC9075720 (part 2 of 2)
Gene lists read by software from the paper's tables and supplementary files (Rummagene). Names were converted to human gene symbols, whatever the organism studied; row order is not kept.

Column: 432_2022_4020_MOESM4_ESM.xlsx-Lig_Rec_list-Unnamed_1
Caption: Supplementary file4 (XLSX 66 KB)
Genes (819): IL2RG AVPR1B GLP1R MC3R CHRM3 CXCR6 FZD6 PDCD2 LGR4 IL11RA DCHS1 TRADD CSF2RB PHEX CCR2 OPRD1 MCAM TNFRSF8 FPR2 GCGR P2RX7 HTR1B CDH2 TMEM222 IL17RC ITGB2 HMMR EPHA7 LPAR4 ITGA3 GPR37L1 ART1 AGER HTR1A GALR2 PTPRK LRP6 ATRN ERBB4 PRLHR PTGER3 LAMP1 UNC5B MSN PGLYRP1 CNTN1 NOTCH2 CDH19 CRHR2 TRHR UTS2R CADM1 ITGB3 EPHB2 IL1R2 CDH7 KDR LY96 SSTR5 INSR KLRG1 MC2R P2RY12 ADORA2A ADRA2B IL13RA1 ROBO3 KIR2DL3 FLT4 IL12RB2 A1BG EPHA1 GP1BA DRD2 NTSR1 F2RL1 CLDN2 IL18R1 GP6 GPR25 GRM5 FGFR3 NOTCH1 MST1R SELP SLC45A3 DCC PILRA TPO CD5 PTCH1 OR1G1 ACKR5 UNC5C NPTXR GRM3 GPIHBP1 SCN5A ITGA5 GRIN2B PTGIR PTPRG LRP1 TNFRSF19 GIPR PLXNA4 SLC18A2 AQP5 ADCY8 ASGR1 EPHA8 ACKR4 TRPM2 CD46 C5AR2 PTPRZ1 CCR3 LGR6 ADGRE5 TECTA PLXNA3 CNR2 C3AR1 CR2 ROBO4 HTR7 ITGA11 GAS1 HTR2A GUCY2C CD300LF GPR75 LILRB1 CD22 CCR7 ACVR1B CCBE1 MARCO TNFRSF13C FCRL4 FGFRL1 VSIR NECTIN1 MTTP ST14 TGFBR2 KLRG2 LRP8 LRP2 GRIN2A SLC17A7 BDKRB1 TFR2 GHSR ASIC3 GPR84 DYSF CD74 SCN10A PGAP6 EDA2R SORCS2 TIE1 ITGA6 AMHR2 TMPRSS6 EDNRA CCR4 FZD10 TFRC THBD FCER1A SIGLEC10 PROKR2 ITGA4 DDR2 SLC44A5 IL17RE CD28 CACHD1 CTLA4 SSTR2 MRGPRX2 NGFR TRAF2 MTNR1B MAGED1 OLR1 PDGFRA TSPAN10 CCKBR CNTNAP2 KIR2DL1 NOTCH4 HRH4 CMKLR2 CHRM1 SLC9C2 LPAR3 OPRK1 HFE FLRT3 CHRNA7 CD53 KREMEN2 EPHA3 VANGL1 IFNAR2 TACR1 CD109 PDE1B HTR1F TNFRSF6B IL2RB MUC1 IL36RN ACVR2B NPFFR1 MUSK GHRHR TACR2 IL1RAPL1 CLEC2B CALCR RXRA SDC2 HCRTR2 GPR135 TNFRSF1A FPR1 TBXA2R RTN4R SORCS3 IL9R TNFRSF12A PLXNC1 LINGO1 TNFRSF10B NPY1R FGFR1 KLRF2 CLEC12A COL17A1 IL31RA LRRC4 EPHB3 HTR1D ITGAX SLC5A11 FZD7 ADCYAP1R1 ACVRL1 CXCR5 NRXN2 PTK7 RYR2 FSHR LRRC4C FZD2 ICOS PLD1 KIR3DL2 GPR20 CD72 IL1R1 KIR2DL4 NPFFR2 HRH2 VTCN1 LEPR ERBB3 ABCA1 SIRPA CR1 HHIP SLC16A4 ITGB6 PTPRS LSR GRIN2C ROR2 IFNGR2 CCR1 NPSR1 NPR1 CD151 NPY4R PTCH2 IL21R CD1A PTGDR TNFRSF10A IL36R MFRP CDH6 BMPR1A DSG3 MOG SDC1 IL4R SSTR3 GRIN2D F3 MCFD2 TNFRSF13B ACVR1C TLR6 TECTB ROR1 APLP2 GALR3 TLR5 SLC40A1 ALCAM PTPRB IFNAR1 NTRK3 ERG28 GPR37 SLC16A2 GPRC6A KIT CD247 NT5E TRPV6 CSPG4 CD3D CD80 ASGR2 GFRA1 ADRB2 TLR4 EPHA2 IL18BP PTPRA CCR9 GLP2R CCKAR STRA6 LILRA4 S1PR5 AXL BMPR2 ITGA9 MDGA1 SCARF1 ADGRB2 ADIPOR1 OPRL1 TRAF3 EPHA4 KLRD1 FZD8 RTN4RL1 GRM1 ESAM TNFRSF25 EPHA5 FZD4 NRP2 DCBLD2 ENPEP TLR1 LY6G6C ADIPOR2 SCN4A PROCR EDAR CD81 GRM7 VIPR1 OXTR GFRA4 UNC5D NPY2R TSPAN1 GRPR EPHB1 PROKR1 KLRF1 TSPAN12 ANTXR1 KISS1R ITGA10 PDE1A CD69 BCAM PRLR FAS EPOR AVPR1A TMED5 CLDN4 FXYD6 SSTR1 APCDD1 SORT1 HTR5A KL ITGB8 OCLN SLC2A2 IL20RB FGFR2 SCTR NPTN DPP4 MYLK AGTR2 IFNGR1 TNFRSF4 PTH2R EPHB4 SMAP1 IL33R IL7R GPC4 KREMEN1 HTR6 EPHA6 RIPK1 NMUR2 MC1R GABBR2 LRP11 MRC2 IL23R CD19 FGFR4 CLEC4M IL3RA SMAD3 TSHR LPAR2 RPSA SLC1A5 IL1RAP KLRC2 MCHR2 VIPR2 CD93 LPAR1 RET IL27RA CNTFR CDON PTPRC LILRA3 ADORA1 RAMP1 CDH5 AR GFRA3 NCR3 IGFLR1 IL6R IL10RA IL22RA1 NCSTN RXFP1 CD47 CD3G OGFR RACK1 NPR3 MIP CELSR1 FZD5 GNRHR CHRNA4 CD68 ADGRL4 HTR2C IL13RA2 SCUBE2 CMKLR1 KCNJ15 C5AR1 ADCY1 NPBWR1 AVPR2 ADCY7 RHBDF2 CRLF1 PLXNB3 IL6ST CD1B ESR1 CD48 CDH10 IGF1R ZNRF3 KCNQ1 CD79A VLDLR APLNR TSPAN15 TREM2 ADGRL1 FZD3 DRD4 KEL CXCR2 SLC18A3 GJB2 GPR162 ATP1A3 UNC5A MAS1 KCNJ10 ITGAE ITGAD PTPRF ERBB2 IL10RB CXCR3 ROBO2 SELE TYROBP PVR P2RY14 EZR CXCR4 SSTR4 GPC1 F2R IGF2R MET FZD9 TNFRSF17 KLB TRPM3 VANGL2 KLRK1 LRP5 ACVR2A GFRAL GUCY2D GPR42 CD1D ITGA7 CD9 ITGA1 EPHA10 FLT1 TRPC3 LGR5 PLGRKT IL15RA CD40 RYK NECTIN3 KCNA3 NRSN1 NPY5R BDKRB2 HLA-F CD180 IL12RB1 KLRC1 ADGRL2 PTGDR2 TNFRSF18 MC5R RAMP2 AQP1 FLT3 QRFPR CD2 CCR10 PLXNA1 GP9 AGR2 KCND2 CD27 CD177 NRCAM LIFR FPR3 NECTIN4 TRPV1 RAMP3 CNTNAP1 GPR39 EGFR NECTIN2 SELL BOC PLXNB2 S1PR3 TNFRSF11B ALK TEK CATSPER1 IL22RA2 APLP1 NOTCH3 TGFBR3 C1QBP HAVCR2 ENG BRS3 MUC5AC BMPR1B KCNQ3 TMEM67 NPBWR2 ADCY9 TGFBR1 PLD2 TRPC5 LYVE1 F11R TNFRSF1B SLC37A1 KCNN4 ITGB1 KLRB1 SCARB1 OSMR IFNLR1 TSPAN5 ACVR1 TYRO3 CXCR1 LMBR1L NTRK2 TLR7 NTSR2 TNFRSF10C MS4A4A PDCD1 OPRM1 SLC6A19 MGRN1 ITGA2B TNFRSF21 ACKR3 LRP4 TNFRSF10D ITGAM RECK LHCGR THY1 NTRK1 PLXNA2 FAP PDGFRB ORAI2 IFITM1 CD33 EDNRB CCR6 MMP24 CCRL2 PTPRM HTR2B CD209 ALOX5 GPC2 GHR TACR3 DSG2 GP1BB GPR151 CNR1 MYLK2 MAG CLEC10A PLPP6 HJV IL5RA CCR5 LILRB2 PTPRU KCND1 NRXN3 KIDINS220 CAV1 HTR1E GFRA2 EPHB6 FCGR1A NEO1 ERAP1 FFAR2 LAT AGTR1 NRXN1 ITGB4 GPR35 CELSR2 LDLR IL18RAP CD63 ADGRV1 DLK2 FZD1 PLXNB1 ITGAV HRH3 CRHR1 CD82 ITGB5 ADORA2B CD36 GPC5 PTGER2 ADGRE2 TNFRSF11A SIRPB1 SIRPG SPN BAMBI TLR2 CD200R1 NMBR RHBDL2 DDR1 PLXND1 PECAM1 ITGB7 F2RL3 LILRA1 GYPE CD44 SIGIRR HTR4 PTGER4 TNFRSF14 SCARA5 PTH1R CANX ACKR2 TSPAN14 NPR2 MTNR1A TSPAN17 PLAUR TMEM219 RXFP2 ADRB3 CNGA2 SDC4 CD4 PIGR IL17RA SLC4A11 ATP6AP2 KCNQ5 LTBR PLA2R1 SORL1 HCRTR1 GRM4 PGRMC1 RXFP4 JMJD6 MRGPRX1 GPNMB RHAG PTPRD IZUMO1R S1PR1 CX3CR1 MERTK GPR171 DSG1 CSF3R RXFP3 MCHR1 LRP10 OR1E1 CSF2RA GLRA2 MUC6 KIR2DS4 PLSCR4 SMO STAB2 CACNA1C MLNR ROBO1 IL17RB CFTR HRH1 RYR1 CD163 CSF1R PDE1C ACKR1 TLR9 SDC3 BEX3 CALCRL FCGR2A ADGRG1 ITGA2 NRP1 TNFRSF9 F2RL2 KIR3DL1 COL13A1 ITGAL KCNJ4 AQP6 MC4R IL20RA MPL AMFR GALR1 NMUR1 S1PR4 ADRA2A IL2RA SCN8A ITGA8 XCR1 CCR8

Column: 432_2022_4020_MOESM1_ESM.docx-2-Gene_symbol
Caption: Supplementary file1 (DOCX 2194 KB)
Genes (19): EPHB2 BMI1 SMOC2 LGR5 PROM1 SOX6 DCLK1 SOX9 SOX4 NOTUM MSI1 CD24 CD44 SOX2 PROX1 LRIG1 BCL3 OLFM4 ASCL2

Column: 432_2022_4020_MOESM1_ESM.docx-3-Gene_symbol
Caption: Supplementary file1 (DOCX 2194 KB)
Genes (17): MMP7 TFF1 PIEZO1 REG4 VIM FAS SRF MACC1 NES LGALS1 ECM1 SNAI2 COL1A1 SPARC ZEB1 AXIN2 CTSB

Column: 432_2022_4020_MOESM5_ESM.xlsx-Lig_Rec_list-Table_S10_TF-Target_Genes_List
Caption: Supplementary file5 (XLSX 139 KB)
Genes (791): TAF4 ELK4 PREB E2F5 E4F1 KAT6A MRTFA E2F8 PER2 KLF6 PPARGC1A HDAC4 CNOT7 SOX17 MAZ KLF13 GSC BRPF1 ONECUT1 TEAD4 SERTAD1 NUPR1 GTF2F1 EED ATF3 NAB2 TRPS1 MLXIPL CREB1 TCF12 YBX1 RREB1 FOXN4 RELA DLX5 RFX3 PDCD11 NR1H4 SKI NR2F6 NFIX MXD1 LEF1 KCNIP3 SPIB ATF4 ETV5 PAX3 DDB2 UPF2 LHX4 CDX2 IFI16 PHF8 NR1D1 SOX9 MEF2C APEX1 CDX1 UBTF CREB3L1 CEBPG SOX5 ASH1L FOSB NKX3-1 EIF2AK2 KLF4 KLF16 ZNF350 POU2AF1 SRF TBL1X HDAC3 SREBF1 LIMD1 ATRX TLX1 MED23 CUX1 PHOX2B NCOA2 NKX2-1 CTBP1 KLF14 MYBL1 LDB1 HOXC8 DNMT1 ATF6 BARX2 ANKRD1 PAX1 XRCC5 NCOA3 NPAS3 ZNF217 HDAC7 PRDM2 SMAD1 ETS2 GFI1 TRIM22 SMAD2 ESRRB MEF2D MCM2 THRB ID1 RUNX2 KDM2A HNRNPR TCF19 SUZ12 BMI1 EHMT2 REL HOXB4 BTG2 FOXE1 NEUROG3 ELF1 ZEB2 CREBBP NR5A2 FOXQ1 EAF1 PLAG1 TRIM28 JDP2 LRRFIP1 FOXL2 MAL PGR EP300 VEZF1 NKX2-3 GTF3A BHLHE41 IRF6 FOXA3 CBX7 SOX10 NFKB2 MLLT3 ARNT HMGN1 FUBP3 TBP BMAL1 HSF4 KHSRP GATA4 NFATC2 NKX2-5 IKBKB RAD51 TFPT HOXA5 HBP1 SETBP1 NFE2L2 LYL1 NR1H2 NPAS2 SPIC POU3F4 EGR4 SNW1 EAPP DDIT3 FOXC2 E2F4 TWIST1 GRHL1 L3MBTL1 ID4 SOX2 POU4F1 LIN28A HOXC6 CRTC1 PAWR CEBPE NFIC MYB KMT2C PA2G4 TRIB3 GATA6 GFI1B FHL2 FLI1 NELFCD HOXC9 KAT5 HOXA4 BRD7 VDR SF1 POU3F1 EBF1 SND1 TBC1D22A ING4 AR IRF9 DEK HES1 NR3C2 NRIP1 PRDM1 HDGF HNF1A POU2F1 GTF2B MXI1 PPARG CREB3 ARID1B BARD1 MAX LMO3 GCM1 MYOD1 IRF5 TRAF6 TEF NRF1 EGR2 TBX21 PAX4 NCOR2 TFAP2A UHRF1 RNF14 PLAGL2 PHB2 TP53 E2F2 CBX8 SP3 FOSL2 ATM RARG NR5A1 ILF2 HINFP HLF ESR1 OTX2 NR0B2 RFXAP SREBF2 MAML1 HIPK2 BATF STAT5B HDAC11 APBB1 KLF5 PTTG1 DEAF1 SPEN TTF2 TAF1 BRCA1 SMARCA4 HES6 FOXF1 EN1 TBX5 EWSR1 APC HOXA1 ELF2 NCOA1 GLI2 ELF4 SALL4 DUX4 NFE2 FOXL1 IRF2 CTNNBIP1 ARX ZNF224 MXD4 NFKB1 MYOG FOXK2 TCF4 SNAI2 MLX SMG6 STAT6 TFDP1 TOB1 SMARCA1 IRF3 ARID5B ABL1 SCAND1 LCOR FOXP2 SMAD7 HDAC5 ZNF202 NFIA MAFK SIX1 NR2F1 BRIP1 BPTF STAT1 NR3C1 SIRT1 PROX1 HOXD3 MEF2A PDX1 ASCL1 DBP NR2E3 KDM4C RARB SP100 HOXD9 ONECUT2 HDAC1 AIP ING1 E2F3 HTATIP2 RUVBL1 GTF2A1 GABPA TBX3 SLA2 HNRNPD NFAT5 TFEB ZNF143 ELF3 EGR3 KLF9 CEBPZ PTMA TBX20 BIN1 E2F7 KLF11 CRABP2 TCF7L2 DAXX NFRKB RBMX PITX2 NFKBIA ZBTB16 PITX1 EGR1 TFAP4 WT1 TBR1 NCOR1 SMAD3 BCL6 RBBP7 BCL11A UBP1 RORC TRIP6 CRX SCD5 FOXO1 NR1I3 FOXA2 NFATC1 MAFF ID3 SALL3 HEY1 TBPL1 HMGA1 DDB1 TSC22D1 HNF4A ILF3 HCFC1 NANOG TFCP2L1 RUNX1T1 LHX2 NKX2-2 SRY HDAC10 KLF1 HOXC13 POU4F2 PAX5 POLR1A HDAC9 TCF3 JARID2 KLF7 OLIG2 SOX11 MAFG KHDRBS1 NCOA4 ZNF239 PLAGL1 VHL SUPT3H IRF7 PRDM14 HOPX SMAD4 KLF2 PARP1 DR1 ZNF267 CTCF NFYB ZNF410 FIGLA FOXA1 CITED2 TBX2 TLE5 ZNF148 SATB1 SATB2 ESRRG AIRE GATA5 IRF8 TNFAIP3 BACH1 MAFA NAB1 ZNF335 BDP1 ISL1 GLI1 USF2 MECP2 TAF5 ZNF160 ATF7 E2F6 BCL3 ATF5 IRF4 RXRA ING2 RB1 NR0B1 URI1 HLTF GLIS3 FOXN1 NFIB HLX YY1 MEF2B NR1I2 FOSL1 CREB3L4 ZHX2 NFIL3 GCM2 SMARCB1 RUNX1 FOXO4 PKNOX1 ZNF423 STAT3 USF1 FOXI1 CEBPA NHLH2 ZEB1 GABPB1 RFX1 RBL2 ETS1 SPDEF FOXD3 POU1F1 DDX5 NSD2 TP73 ENO1 KAT2B RUNX3 GLI3 SEC14L2 GATA2 HAX1 NFKBIB CDC5L DNMT3L SMURF2 STAT5A CLOCK PPARD PCBD1 ETV7 RBL1 HSF1 KLF12 SNIP1 ZMYND11 TFAP2C HIC1 ETV4 HOXA11 XPC MZF1 ELK3 MEN1 GATA3 EHF GTF2I RORA EPAS1 CEBPD TWIST2 MITF PPARA SOX6 NR2F2 LMO2 RB1CC1 ID2 BTF3 ELL TRIM25 ESR2 ZFP36 TOP2B MED1 ZNF383 FOXP3 POU2F3 SOX4 MDM2 ZNF444 MBD2 MEIS1 ARID1A POLR1H TRRAP ATOH1 MSX1 MTF1 LMX1B MYBL2 CDCA7L UPF1 MAF SP1 POU2F2 ECD SP4 DEDD ZIC3 MTA1 ETV3 MTA3 SLC2A4RG SRCAP NONO HIF3A NEUROD1 ERF JUND TF FUBP1 ZNF300 WWTR1 DNMT3A POU3F2 DENND4A WDR5 AHR DRAP1 NR2C2 TCFL5 STAT4 EZH2 RFX2 ZNF76 HEY2 FOXP1 EOMES BACH2 PAX8 TLE3 DMAP1 HEYL ATF2 PHOX2A PTF1A MEIS2 PHF10 UTF1 SPI1 THRA ZBTB2 ELK1 TIAL1 GABPB2 TP53BP1 MYOCD TSC22D3 FOXH1 ZBTB7A HSF2 SP2 HNF1B FUS HMGB2 BMAL2 FOXO3 MYF6 IKZF1 ZIC2 SUGP1 FOXG1 RELB LHX3 HDAC2 HAND2 TSG101 HIVEP2 RBPJ ZFP36L1 PER1 CHD4 SP7 OTX1 MDM4 PML IRF1 TRERF1 FOXM1 SKIL CBFA2T3 XRCC6 TFDP3 ATF1 TCF7 RFXANK XBP1 SIRT2 MAFB FOXC1 HOXC10 SIRT3 NR4A1 ZBTB5 HMGA2 NCOA6 MYC EGF MBD1 HOXA9 JUNB GZF1 HOXD1 CIITA GBX2 STAT2 E2F1 WWP1 NFYA SHOX2 MSC DLX3 PIAS3 ETV6 TFCP2 KDM4B HMG20B CNOT8 DACH1 HIRA HOXD13 PIR CEBPB CBFB CTNNB1 MTA2 RARA ESRRA CREG1 CTCFL KLF8 SIM2 NOTCH3 NR4A2 TGIF1 MCM5 HIF1A TAL1 JUN ZNF382 FOXJ1 PAX6 SRSF1 SSB POU5F1 ARID3A GATA1 PIAS4 ASXL1 PIAS2 PBX2 PURA EBF3 NR4A3 MSX2 NELFB PIAS1 SIN3A HR HOXB1 HOXB13 NFYC EVX1 HOXA7 HEXIM1 NRL NFE2L1 CHD8 NF1 LMO4 COPS5 HOXA10 TRIM16 CREB5 ZNF24 NPM1 HNF4G ERCC2 PITX3 ZFHX3 KLF10 SSX2 ZIC1 PAX2 ZNF175 ERG CNBP ZBTB14 NFKBIZ TFAP2B RFX5 FOS SHOX YEATS4 MYBBP1A TP63 REST KLF3 COP1 PCGF2 HOXC11 KLF15 DLX4 BTAF1 NR1H3 CREM AATF ZBTB17 HHEX SFPQ HOXB7 FOXF2 ETV1 BRCA2 MLLT10 PBX1 NFATC3 MED15 MYCN TEAD1 SNAI1

Column: 432_2022_4020_MOESM3_ESM.xlsx-Sheet1-Table_S6_The_functions_in_cancer_progression_of_the_genes_on_the_multilayer_network
Caption: Supplementary file3 (XLSX 13 KB)
Genes (39): HSPG2 BCL2L1 GPX4 SPRR3 TIMP2 FCGRT SPRR1B MMP12 SCARB1 CXCL8 NQO1 CSTA PLAUR TNFRSF1A APP ERP29 LCN2 NFKBIA APLP2 APOE CCND1 MMP7 SERPINE1 STAT1 SPP1 GTF3A NR4A1 FN1 CCL5 ALDOA GDF15 XBP1 SDC1 HOMER3 EGR1 KLF5 CEBPA JUN ATF3
